Paper: PMC8178503
Source: Rummagene, which extracts columns of genes from supplementary tables. Genes are given as human symbols even where the study used another organism, and not in the table's order.

Column: CAM4-10-3794.nxml--A
Caption: , 26 revealed that CD200 exhibited significant co‐occurrence with CD47 (Figure 3C and Table **1**)  Mutual exclusivity analysis of inhibitory immune checkpoints in breast cancerCD274BTN2A2PVRCD47TNFRSF14TDO2VTCN1
Genes (8): BTN2A2 BTN3A1 BTNL9 CD200 CEACAM1 PDCD1LG2 TNFSF15 VTCN1

Column: CAM4-10-3794.nxml--B
Genes (7): BTN2A2 CD274 CD47 PVR TDO2 TNFRSF14 VTCN1

Column: CAM4-10-3794-s010.docx-0-Wnt_signalling-related_CD200_CD276_signature
Caption: luminal/differentiated cell‐enriched clusters, 38 we used logistic regression to screen out gene signatures (Table **S2**)  Table S2  Click here for additional data file
Genes (21): CAMK2B CCND2 CD200 CD276 CREBBP DAAM1 DAAM2 EP300 FOSL1 FZD1 FZD4 LEF1 MAPK8 PLCB4 SFRP1 TCF7L1 WNT1 WNT2 WNT2B WNT5A WNT5B

Column: CAM4-10-3794-s010.docx-0-TGF-β_signalling-related_CD200_CD276_signature
Caption: luminal/differentiated cell‐enriched clusters, 38 we used logistic regression to screen out gene signatures (Table **S2**)  Table S2  Click here for additional data file
Genes (16): ACVRL1 BMP2 BMPR2 CD200 CD276 CDKN2B CREBBP EP300 ID1 ID4 PITX2 RBL1 ROCK1 TGFB3 TGFBR2 THBS2

Column: CAM4-10-3794-s010.docx-0-Hedgehog_signalling-related_CD200_CD276_signature
Caption: luminal/differentiated cell‐enriched clusters, 38 we used logistic regression to screen out gene signatures (Table **S2**)  Table S2  Click here for additional data file
Genes (7): CD200 CD276 GAS1 GLI1 GLI2 GLI3 PTCH1
